Source: Rummagene, which extracts columns of genes from supplementary tables. Genes are given as human symbols even where the study used another organism, and not in the table's order.

Genes (595): ARIH1 PLD6 UBE4B SRSF11 SUPT5H RAB3GAP1 ACBD3 FXN AKR1B1 TUBB6 ITPK1 LZIC KIF20A SFN SEC11C EIF5A STXBP3 TXLNA SET TBC1D10A TMX3 PSME4 LAMC1 AFP KRT86 SH3BP4 DERL1 CDK5RAP3 DNASE2 TLN2 RAB11FIP4 TDRP RDH12 LRRC57 RABGAP1 SCEL GLMN RAB27A HYOU1 IGSF3 CSTF1 TXNDC9 WDFY1 GALK2 TRPV5 KLHL3 NVL PDZK1 AIMP2 MRPL42 UCHL1 SLC12A9 CUTA CRKL SCAMP3 HMGCS1 IQGAP3 TSLIG3A BIN2 RBP1 ALB LSM1 PSEN1 DYNC1LI2 ZAN CIAPIN1 DHX16 NAA40 MUC1 ATP6AP1 RCL1 SERPINA10 CAB39 LPP SCYL2 CBR3 ECPAS TCL1B ACP1 FAM3C SACK1D PLOD3 SMPD1 COQ3 UBXN6 PLTP CLEC3B HTRA2 CDC42 NOCT NUDT4 TMEM70 DSG3 XAB2 MRRF RIN3 FBXO3 AGRN ANKLE2 UBXN4 HDAC2 TAX1BP3 RPE RPS29 NTMT1 DHRS7B EZR UBE2O PIWIL3 CA2 PI4K2A RMDN1 FAM234B COMMD8 CRBN EPS15 PHACTR3 DNAJC2 PYM1 LRPAP1 RNPS1 FADD PEX19 WNK1 NME2 MAK16 NUDCD2 IGF2BP3 MECR YARS2 UBLCP1 ATL2 AKAP13 ARHGEF37 OLFM4 TPM2 GMPPA MRI1 ESRRB TOLLIP ALDH1A1 XPNPEP1 LRP2 CDC42BPB FMOD COQ6 PDPN CTSZ MT-ND5 MAPK9 ZC3HC1 MFAP1 EXOSC8 HDHD2 PIK3R1 CSRP2 PDPR AQP3 FECH GTF2E2 S100B ASF1A UBE2V1 DHDH FAM114A2 DSTN TXNDC16 YAP1 ATP13A1 TKT SUSD2 PUDP GRHL1 ACOX1 POSTN ELOVL1 MAPRE2 NUDCD3 ACSL6 LPCAT4 GMPPB ARG1 MAP1S DNAJC8 HS1BP3 TLL1 UPF3B FSD1 ITSN1 QSOX1 CSTB ARL2 FADS1 ANXA1 OSBPL1A USP4 CORO7 PM20D1 HOOK3 PDE12 CHAF1B DCTN3 FSCN1 GSS ARFGAP2 SMARCD1 GBE1 USP15 AACS ARPC1B PIK3C3 TG PKM RFC3 UBFD1 FBXW11 GPX4 GRHPR TSLIG1 MAP2K1 CNDP1 TPX2 PATJ RNMT SLIRP CPPED1 PTGES TBL1X LIG1 ZBTB10 IDI1 CDK9 S100A16 DMGDH ARID1A TMEM109 RPL7L1 ARHGAP18 PACSIN3 FLAD1 ANKFY1 H6PD FBXO6 RABGGTA MINK1 OGT CFL2 POLDIP2 FABP1 RNF114 TRIOBP HIKESHI A4GALT LAD1 UBE2S SEH1L NAA11 UBE2M PRIM2 CLIC1 DNAJB12 WARS2 ASRGL1 NAMPT SHTN1 MRPL48 LCMT1 TAGLN2 PXN PHLPP2 PTGR2 PRC1 PDE6D NUDT9 MPRIP IGFALS RAB8A IGF2R ARHGAP17 UBXN1 FAF1 COL12A1 NDUFC1 LDHB PDCD5 FABP5 UQCC2 PGM2L1 NCK1 GHDC SPRYD4 NUDT15 CYFIP1 RRBP1 TBCE LRBA CDV3 DNAJB9 HBS1L HAGH VPS36 RBM3 CNN2 TRNT1 GAPDH APOO GAN RFC5 MAPKAPK2 MVB12A GTF2F2 SELENOK CLDN3 SEC62 BCAS3 PROC PBXIP1 MEMO1 CHORDC1 PRKCG MVK PPP6C MT-CO1 HSD11B2 ACOT6 GSTP1 YIF1B NCOA5 PALS1 CRELD2 TBC1D15 KPNA1 COMMD3 GSK3A RENBP MVP CRIP2 AAMP DEGS1 PPP4C TNPO3 CUL4A GET4 GAPDHS UAP1 TES SPNS1 LRRFIP2 KRT12 PLPBP FAT1 FER CAMLG TKFC GOLGA2 DHX36 PSME2 SPATA20 CEBPZ LAMTOR1 PAIP1 ABR NCBP3 KLKB1 CYP51A1 PELO SORD STRA6 CCDC6 PBDC1 PMPCB MRPL24 MICAL1 SBDS CHTOP CAPG ALDOA SNTB2 TSNAX COMMD7 RBP4 MTRES1 LTN1 NDUFA7 NT5DC3 APEH SLC10A1 ALOX12B GGPS1 MRPL49 CALCOCO1 ENO1 GNL3L LTF HSPG2 RHPN2 CDCA3 NDRG3 MAPK3 UBE2L3 PARN NHLRC3 NMRAL1 BCAS2 GFUS CHMP1A UAP1L1 TCAF2 NEK7 COPS6 CTSB LYRM4 DRG2 BPNT1 CD109 PKN2 MPST TXNDC17 LRRC8E FAM50A PUM1 SNX9 PRDX6 CRYZ CUL5 EEFSEC NT5E BNIP1 PDXP PDXK TKTL1 PDXDC1 CYP11A1 CMBL OSBPL11 DIS3 LYPLA1 UFD1 PARD6B LAMB1 HSPA14 KNTC1 ESF1 PLAU SPCS3 GNB1 DDX24 JMJD6 VPS25 AAR2 ATP2C1 AKAP8L KHDRBS3 STARD10 PPAT SHCBP1 PEX14 MIA2 SIKE1 NHLRC2 TBCD GSTA2 PPME1 NCBP1 RBM47 RPAP3 FADS2 WASHC2A CZIB KRI1 LIMA1 SDF2L1 ALG5 MPP1 PAGE4 LCAT HNRNPH2 NLRP9 PAOX RPS15 TGM1 TRIP10 RAB3GAP2 LMNA ACAT2 GMDS GLDC GEMIN4 HSPA4L XPO5 SPG7 KRAS AKAP1 TSR1 CYTH2 MRPS6 PTGES3L TTC27 VPS37A WTAP WDR75 GOLGA5 RAD23A THTPA ISYNA1 PRSS23 ZPR1 GPAA1 ELP1 ATF1 GPHN LEMD2 PPM1B NDUFAB1 PEBP1 HPCAL1 ACTG1 TMED5 NPLOC4 NQO2 COASY GNPDA2 SLC4A2 ADA APOA2 GPALPP1 STAT1 ARHGEF1 COL6A1 BROX CS STAMBP PPIH SUPV3L1 TACC3 PIN1 EXOSC10 NUDCD1 UBQLN2 AKR7A2 MRPS26 ECM1 COXFA4 SCAMP2 OVGP1 IL18 GSTM3 CLPP COMMD2 RBM10 SULT1E1 URI1 PCNP PDP2 NFU1 TIAL1 FDFT1 ARPC3 NLE1 DNMT3A TJP3 AKR1A1 TK1 MAP2K4 STAM VPS4B PARVA MRPL41 NFS1 DARS2 DNPH1 POP1 CTSL CD2BP2 NUF2 MRPL45 PRCP DTYMK WASL SUPT6H PANK3 NDUFV2 RAB8B ACTBL2 FAR1 GOLM2 KLC2 FBXW7 PPP1R13L GNG12 PPIL2 PGP CROT NENF LSM6
Column: MRD-93-e70156-s001.xlsx-Protein_up_in_IES-Unnamed_6

Genes (149): CDS2 TIMM50 TRMT10C MRPL15 GGACT PEPD TMEM165 UTP14A OGA SMARCA4 C5 MYH14 ITPR1 SART1 ERCC6L NPNT PPP1R7 C9 EPHX1 PCK2 PPFIBP2 CRLF3 F9 DHRS7 EXOC4 CLUH AMY2A ATP11C COA3 TGM2 AVIL POU5F1 UGGT2 FLOT2 KIF2A SLC35A2 GNPAT ASTL PSMA4 HMOX1 DPEP1 ITGAV RBM12 COIL HUWE1 YLPM1 POLRMT DIMT1 SPARC PSIP1 BMS1 PODXL MRPL3 PRKAR1A WDR46 RRP1 PPP1CB CHP1 HSDL1 HEBP1 TBL3 TOP2A TOMM34 ABCB6 EXOSC9 SNX18 ENAH PRKCD NOL7 CALML5 KRT75 VTI1B DSG1 CRNKL1 EMC8 PFKP GPCPD1 STARD3NL PTCD3 LGALS4 KIF13B PSMB2 PI4KA ILK POLR1A RAE1 IRGQ EMID1 RBM45 FARP1 HKDC1 SEC31A FMNL1 GDE1 RNF40 HSD17B1 KRR1 EMC10 SLC35B1 RAD21 NBR1 EXOSC2 CLPB ELAC2 PDCD11 COX7A2L ACSF2 SRBD1 GLTPD2 PLXNB2 LGALS9 APOC3 PTK7 HBB MRPS16 FXYD6 FKBP4 SRC PKP3 APOA4 INCENP SMARCB1 TERF2IP DEK ZNHIT6 EIF2B2 RBM34 TXNRD1 KPNA7 FMR1 C7 UTP11 PPP1R21 CHERP KRT74 WASHC5 SH3GLB2 TTC19 EPHA2 POLR2C SDC4 C6 COPZ1 TUBA1A AKAP12 RSU1 ADAR XPNPEP2 RSF1
Column: MRD-93-e70156-s001.xlsx-Protein_down_in_IES-Unnamed_5

Paper: PMC13770501
